Paper: PMC9758912
Gene lists read by software from the paper's tables and supplementary files (Rummagene). Names were converted to human gene symbols, whatever the organism studied; row order is not kept.

Column: 13068_2022_2242_MOESM1_ESM.pdf-24-Gene
Caption: metabolism through pathway compartmentalization and dynamic regulation by screening fatty acid/acyl-CoA responsive promoters (Fig. **1**)  Additional file 1: Figure S1. Flowchart of yeast strain construction for fatty alcohol production. S. cerevisiae strain was constructed for fatty alcohol production with either episomal synthetic pathway (plasmids), or integrated synthetic pathway (genome). Figure S2. Changes in fluorescence intensity with time of GFP under control of promoter PGAL1,10. Figure S3. Fatty alcohol production by fatty acyl-CoA reductase (FAR) from different species. Figure S4. Promoter characterization that responds to exogenous fatty acid and endogenous acyl-CoA based on transcriptional data. Figure S5. Promoter characterization that responds to endogenous fatty acid based on transcriptional data. Figure S6. Coordinated cytosolic and peroxisomal biosynthetic pathways promoted fatty alcohol production. Figure S7. Fatty acid/acyl-CoA responsive promoters for enhanced production of 3-hydroxypropionic acid (3-HP). Figure S8. Expression cassettes for genetic manipulation by CRISPR/Cas9 in this study. Figure S9. Sketch map of plasmid construction for screening fatty acid/acyl-CoA responsive promoter. Table S1. Promoter candidates that respond to fatty acid. Table S2. Promoter candidates that respond to fatty acyl-CoA. Table S3. Strains used in this study. Table S4. Plasmids used in this study. Table S5. Primers used in this study. Table S6. Codon optimized genes used in this study
Genes (6): ADH6 DET1 ISYNA1 L1CAM SIT1 SOCS3
